Gene lists read by software from the paper's tables and supplementary files (Rummagene). Names were converted to human gene symbols, whatever the organism studied; row order is not kept.

Genes (2289): AAAS AARS1 AARS2 ABCB4 ABCB6 ABCB7 ABCB9 ABCE1 ABCF2 ABCF3 ABHD6 ABLIM1 ACAA2 ACAD11 ACAD9 ACADM ACAT1 ACAT2 ACBD6 ACO1 ACOT2 ACOT4 ACOT7 ACOX3 ACP1 ACP6 ACTL6A ACTR5 ACTR6 ACY3 ADA ADCK5 ADD3 ADGRG5 ADH5 ADK ADSL AEBP1 AEBP2 AEN AFG1L AGA AGK AGL AGPS AHCY AHI1 AHNAK AIFM1 AIMP1 AIRIM AK2 AK3 AK6 AKR1A1 AKR1B1 AKR1C1 AKTIP ALCAM ALDH16A1 ALDH18A1 ALDH3A2 ALDH8A1 ALG14 ALG5 ALG6 ALG8 ALG9 ALKBH1 ALKBH2 ALKBH7 ALKBH8 ALMS1 ALYREF AMPD1 AMZ2 ANAPC1 ANAPC10 ANAPC15 ANAPC7 ANKH ANKHD1 ANKRD26 ANKRD37 ANKRD39 ANKRD40 ANKRD46 ANKRD54 ANO8 AP1S1 AP3M2 APBB1 APEX1 API5 APIP APOBEC3B APOO APOOL AQP3 ARFGAP3 ARFGEF2 ARHGAP10 ARHGAP44 ARHGEF39 ARHGEF9 ARID2 ARL1 ARL3 ARMC1 ARMC5 ARPC5L ARV1 ASB11 ASCC3 ASF1A ASF1B ASNS ASPM ASRGL1 ASXL1 ATAD1 ATAD2 ATAD3B ATF1 ATF7IP2 ATG4A ATIC ATL3 ATOSA ATP23 ATP5F1A ATP5F1C ATP5IF1 ATP5MC1 ATP5MC3 ATP5ME ATP5MF ATP5PB ATP5PF ATP5PO ATP6V0A2 ATP6V0E2 ATP6V1G2 ATP8B2 ATRN ATXN1 ATXN10 ATXN7L2 AUH AUNIP AURKA AURKB AUTS2 AVEN B4GALT2 B4GAT1 B9D1 BABAM2 BACE2 BACH2 BAD BAG2 BAG3 BBS2 BBS5 BBS9 BCCIP BCKDHB BCL2 BCL2L11 BCL2L12 BCL9 BCS1L BDH1 BDH2 BDP1 BEND5 BET1 BFSP2 BICD1 BIK BIRC5 BLK BLM BLMH BLNK BMP1 BMS1 BNIP1 BNIP3 BOLA1 BORA BPHL BPNT1 BPNT2 BRAP BRI3BP BRIX1 BSPRY BTG3 BTLA BTRC BUB1 BUB1B BUB3 BUD23 BYSL BZW2 C10orf88 C12orf42 C12orf57 C12orf60 C17orf75 C19orf44 C19orf53 C1D C1QBP C1QTNF6 C20orf144 C4orf46 C8orf33 CA5B CADM1 CALU CAMK2D CAMK2N1 CAMK4 CAMSAP1 CAND1 CANX CARHSP1 CASP6 CBFA2T2 CBLB CBR3 CBX1 CBX3 CBX5 CCDC102A CCDC106 CCDC117 CCDC120 CCDC136 CCDC137 CCDC14 CCDC167 CCDC25 CCDC28B CCDC51 CCDC66 CCDC86 CCDC89 CCHCR1 CCNA2 CCNB1 CCNB1IP1 CCNB2 CCND2 CCNF CCNH CCR6 CCR7 CCT2 CCT3 CCT4 CCT6A CCT6B CCT7 CD19 CD1B CD2 CD200 CD27 CD300LG CD320 CD38 CD3D CD3E CD3G CD40LG CD52 CD7 CD70 CD79A CD79B CD86 CD8A CD96 CD99L2 CDC14A CDC20 CDC23 CDC25A CDC25B CDC25C CDC26 CDC45 CDC7 CDCA2 CDCA3 CDCA4 CDCA5 CDCA7 CDCA7L CDCA8 CDIN1 CDIP1 CDK1 CDK12 CDK2 CDK4 CDKN2A CDKN2C CDKN3 CDR2 CDT1 CDV3 CEND1 CENPA CENPC CENPE CENPF CENPK CENPL CENPM CENPN CENPO CENPQ CENPS-CORT CEP128 CEP20 CEP290 CEP55 CEP76 CEP83 CEP89 CERK CFAP20 CFAP410 CGRRF1 CHAC1 CHAF1A CHAF1B CHAMP1 CHCHD3 CHCHD6 CHD1L CHD6 CHD7 CHEK1 CHEK2 CHPF CHST10 CHTF18 CIP2A CIPC CISD1 CIT CKAP2 CKAP2L CKAP5 CKS1B CKS2 CLCC1 CLDND1 CLDND2 CLEC2D CLINT1 CLPP CLPTM1L CLPX CLUH CLYBL CMSS1 CNIH1 CNKSR1 CNOT7 CNPY2 CNPY4 COA4 COA7 COBLL1 COCH COL4A4 COL9A3 COLEC12 COMMD3 COMMD4 COMTD1 COPS2 COPS3 COPS4 COQ10A COQ3 COQ4 COQ5 COQ9 COX16 COX20 COX6B1 COX6C COX7A2 COX7B COX7C COXFA4 CPAP CPNE5 CPSF3 CREB3L4 CRELD2 CRIP1 CRIP2 CRLS1 CRTAM CRTAP CRY1 CRYBB1 CRYGS CRYL1 CSDE1 CSE1L CSNK1E CSTF1 CSTF2 CSTF3 CSTPP1 CTDSPL2 CTLA4 CTNNAL1 CTPS1 CTSF CTSK CTSV CUTC CWC27 CXCR3 CXCR5 CXCR6 CXXC5 CYB5D1 CYB5R2 CYP27A1 DAAM1 DALRD3 DARS1 DARS2 DAZL DCAF1 DCAF13 DCAF4 DCLRE1B DCPS DCTN6 DCTPP1 DCUN1D4 DCUN1D5 DDB1 DDHD2 DDIAS DDX1 DDX10 DDX11 DDX18 DDX19A DDX20 DDX31 DDX39A DDX46 DDX52 DDX54 DEF8 DEMA1 DENND5B DENND6A DEPDC5 DERL1 DERL2 DERL3 DFFB DGKA DHCR24 DHFR DHODH DHRS3 DHX15 DHX29 DHX32 DHX35 DIABLO DIMT1 DIP2C DIS3L DKC1 DLGAP5 DMRTC1 DNA2 DNAAF10 DNAAF5 DNAI1 DNAJB11 DNAJB9 DNAJC19 DNAJC24 DNAJC27 DNAJC3 DNAJC30 DNAJC9 DNM1L DNPH1 DNTTIP2 DONSON DPAGT1 DPH1 DPH2 DPH5 DPH7 DPP3 DPP4 DPY19L1 DRC2 DRC9 DSCC1 DSTN DTL DTWD1 DTX3 DUS3L DUS4L DUSP12 DUSP14 DUSP16 DUSP2 DUT DUX3 DYNC2I2 DYNLL2 DYNLT2B DYRK2 DYRK4 DZIP3 E2F5 E2F7 E2F8 E4F1 EAF2 EBAG9 EBNA1BP2 EBP EBPL ECD ECE2 ECHDC1 ECI2 ECT2 EDF1 EEF1AKMT3 EEF1B2 EEF1E1 EEF1G EEF2K EEF2KMT EEFSEC EFHC1 EFR3B EHBP1 EHHADH EID2B EIF1AX EIF2A EIF2AK3 EIF2B3 EIF2D EIF2S1 EIF3A EIF3C EIF3E EIF3F EIF3I EIF3J EIF3L EIF3M EIF4E EIF4ENIF1 EIPR1 ELAC2 ELAVL1 ELL2 ELOC ELOVL4 ELOVL6 ELP1 ELP4 ELP5 EMC1 EMC8 EMC9 ENDOV ENG ENKD1 ENO2 ENO3 ENOSF1 ENTPD1 EPHX2 EPRS1 EPS8L2 ERCC2 ERCC6L2 ERCC8 ERGIC2 ERH ERI3 ERLEC1 ERMP1 ERP27 ESF1 ESPL1 ESR1 ESYT1 ETFDH EXD2 EXO1 EXOG EXOSC5 EXOSC7 EXOSC8 EXTL2 EZH2 F12 FA2H FAAH2 FABP5 FADS2 FAF1 FAHD2A FAHD2B FAM107B FAM133B FAM170A FAM171A1 FAM184A FAM216A FAM241B FAM3C FANCB FANCD2 FANCE FANCF FANCG FANCI FASN FASTK FASTKD1 FASTKD2 FBL FBN1 FBXL16 FBXL6 FBXO32 FBXO4 FBXO5 FBXW9 FCF1 FCMR FCRL5 FDPS FEN1 FEZ1 FH FIGNL1 FIRRM FKBP11 FKBP2 FKBP3 FLYWCH1 FOCAD FOLR1 FOXM1 FOXO1 FOXRED1 FOXRED2 FPGS FSCN1 FTSJ1 FXR2 FYN FZD3 G3BP2 GAL3ST4 GALE GALNT1 GALR2 GAMT GANAB GAR1 GATA3 GATB GATD3 GBE1 GCDH GCFC2 GCLM GCSAM GCSH GEMIN2 GEMIN4 GEMIN5 GEMIN6 GET4 GFI1 GFM1 GFPT1 GGACT GGCT GGH GIGYF2 GINS2 GINS3 GINS4 GJA5 GLB1L2 GLDC GLO1 GLOD4 GLRX2 GLS GLT8D1 GLYCTK GMDS GMNN GMPPA GMPPB GMPS GNB1L GNG7 GNL2 GNL3 GOLGA3 GOLGA4 GOLGA8A GON7 GORASP2 GOSR2 GOT1 GPATCH11 GPATCH2 GPC2 GPD1L GPHN GPHRB GPR183 GPR55 GPRASP3 GPRC5D GPSM2 GRAMD2B GRAMD4 GRIK4 GRPEL2 GSPT2 GSTM2 GSTZ1 GTF2F2 GTF2H3 GTF3A GTF3C4 GTF3C6 GTPBP3 GTPBP4 GTPBP8 GTSF1 GUF1 GZMA GZMK H1-3 H1-5 H2AX H2AZ1 H2AZ2 H3C3 H3C7 H4C11 H4C3 HACD2 HACD3 HACL1 HACL2 HADH HAGHL HARS1 HAT1 HAUS1 HBS1L HCFC2 HDAC2 HDDC2 HDDC3 HDGFL2 HDLBP HEATR9 HECTD2 HELLS HELQ HENMT1 HGH1 HHAT HIBADH HIBCH HIGD1A HILPDA HINT1 HINT2 HIRIP3 HJURP HLTF HMCES HMGA1 HMGB1 HMGB3 HMGN3 HMMR HNRNPA1 HNRNPA3 HNRNPAB HNRNPH1 HNRNPR HOOK1 HOPX HOXB4 HOXB7 HPDL HPF1 HPRT1 HRAS HROB HSCB HSD17B10 HSD17B12 HSD17B6 HSD17B8 HSF2 HSF5 HSP90B1 HSPA14 HSPA2 HSPA4 HSPA5 HSPA9 HSPD1 HSPE1 HYI HYLS1 HYOU1 IARS1 IARS2 ICE2 ICOS IDE IER3IP1 IFI27L1 IFI27L2 IFNA5 IFNLR1 IFRD2 IFT25 IFT27 IFT46 IGDCC4 IGF1 IGFL1 IL12A IL17RB IL23A IL2RB IL32 IL5RA ILDR1 ILF2 ILF3 IMMP1L IMP4 IMPDH2 INAVA ING2 ING3 INPP4A INTS13 INTS5 IPO11 IPO4 IPO5 IPO7 IPO9 IQCC IQGAP3 IRF4 ISM2 ISOC2 ISYNA1 ITGA4 ITGAE ITGB1 ITGB3BP ITM2A ITM2C ITPR3 JAKMIP1 JCHAIN JMJD4 JMY JSRP1 JUN KAT6B KCNK12 KCNK5 KCNMB3 KCNN3 KCNN4 KCTD20 KCTD9 KDELR2 KDM1A KDM8 KHK KIAA1143 KIF11 KIF14 KIF15 KIF20A KIF22 KIF24 KIF26A KIF2C KIF4A KIFAP3 KLC1 KLC2 KLHDC4 KLHL14 KLHL23 KLHL27 KLHL3 KLHL42 KLRB1 KLRC1 KLRF1 KLRG1 KLRK1 KMT5A KMT5C KNSTRN KNTC1 KPNA2 KPNA3 KRT10 KRT17 KRT77 KRTAP11-1 KTN1 L3MBTL1 LAGE3 LAMA5 LANCL1 LAPTM4B LARGE2 LARP1B LARS1 LAS1L LAX1 LCK LCMT2 LDAH LDHA LDHAL6B LDHB LDOC1 LEF1 LEO1 LETM1 LGMN LIAS LIMA1 LIME1 LIMS2 LIN54 LIN7B LMNB2 LNX2 LONP1 LOXL2 LRFN3 LRIG1 LRP8 LRPPRC LRR1 LRRC14 LRRC23 LRRC28 LRRC45 LRRC56 LRRC59 LRRN3 LRTOMT LSM2 LSM3 LSM4 LSM5 LSM7 LSR LTBP3 LTV1 LUC7L3 LYPLAL1 LYRM4 LYSMD4 LZTFL1 MACF1 MACIR MACO1 MAD2L1 MAGED1 MAGEF1 MAGEH1 MAGIX MAGT1 MAK16 MAN1A1 MANEA MANEAL MANF MAP3K9 MAP4K1 MAP6D1 MAPK13 MAPK1IP1L MAPK6 MAPKAPK5 MATK MBIP MBNL2 MBTPS2 MC1R MCAT MCCC1 MCCC2 MCEE MCM10 MCM2 MCM3 MCM4 MCM5 MCM6 MCM7 MCPH1 MDC1 MDH1 MECR MED11 MED23 MED26 MELK MESP1 METAP2 METTL1 METTL18 METTL25 METTL26 METTL5 METTL6 MEX3C MFSD8 MGAT4A MICAL3 MIEF1 MIF MINDY3 MIS12 MIS18A MITD1 MITF MIX23 MKI67 MKKS MKRN2 MKS1 MLEC MLH1 MLLT11 MLST8 MMAB MMACHC MME MNAT1 MND1 MNX1 MOB3B MOK MORC4 MORF4L2 MORN3 MOXD1 MPC2 MPHOSPH6 MPHOSPH9 MPI MRAP MRE11 MRPL1 MRPL11 MRPL12 MRPL13 MRPL14 MRPL15 MRPL2 MRPL22 MRPL23 MRPL24 MRPL3 MRPL35 MRPL37 MRPL38 MRPL39 MRPL40 MRPL45 MRPL47 MRPL48 MRPL50 MRPL51 MRPL54 MRPL55 MRPL58 MRPL9 MRPS11 MRPS12 MRPS14 MRPS15 MRPS16 MRPS17 MRPS2 MRPS21 MRPS22 MRPS23 MRPS24 MRPS25 MRPS26 MRPS27 MRPS28 MRPS30 MRPS31 MRPS33 MRPS34 MRPS35 MRPS6 MRPS7 MRPS9 MS4A1 MSANTD2 MSANTD4 MSH6 MSI2 MST1 MSTO1 MTA1 MTA3 MTBP MTDH MTERF1 MTERF3 MTFMT MTFP1 MTFR2 MTHFD1L MTOR MTR MTRES1 MTREX MTRR MTX2 MUTYH MYB MYBL2 MYDGF MYL5 MYL6B MYO19 MYO5A MZB1 NAA15 NAA20 NAA30 NAA35 NAA38 NAA40 NABP2 NAE1 NAF1 NANS NAP1L1 NAPEPLD NARS2 NAT1 NAT10 NAV1 NBL1 NCAPD3 NCAPG NCAPG2 NCAPH NCAPH2 NCKIPSD NCR3 NDC1 NDC80 NDUFA1 NDUFA11 NDUFA13 NDUFA7 NDUFAB1 NDUFAF2 NDUFAF4 NDUFAF6 NDUFB1 NDUFB10 NDUFB7 NDUFB8 NDUFS3 NDUFS4 NDUFS5 NDUFS8 NDUFV2 NEFH NEK2 NELFCD NELL2 NET1 NETO2 NEURL4 NF1 NFU1 NFXL1 NGDN NHP2 NIF3L1 NIPSNAP2 NIT2 NKAPD1 NKRF NLRP2 NLRP7 NMB NME1 NME2 NME7 NMRK1 NMT2 NNT NOB1 NOC3L NOL11 NOL7 NOL9 NOLC1 NOM1 NOP16 NOP56 NOP58 NOPCHAP1 NPAT NPHP4 NPM1 NPM3 NQO1 NR2C1 NR2C2AP NR3C2 NRAS NSA2 NSDHL NSMF NSRP1 NT5C NT5DC1 NT5DC2 NT5E NTHL1 NTMT1 NTPCR NUCB2 NUCKS1 NUDCD2 NUDT1 NUDT2 NUDT21 NUDT5 NUDT6 NUP107 NUP133 NUP155 NUP35 NUP37 NUP85 NUP88 NUP98 NUS1 NUSAP1 NWD2 NXPE3 OARD1 OCIAD2 OCLN ODAPH ODF2 OIP5 OPA1 OR51B4 ORC1 ORC2 ORC3 ORC5 ORC6 OSBPL10 OSTC OVCA2 OVGP1 OXCT1 OXCT2 OXNAD1 OXR1 OXSM P2RY10 P4HB PAAF1 PABPC4 PACSIN1 PAGR1 PAICS PAK1IP1 PALD1 PANK3 PAOX PAQR6 PARD6A PARK7 PARP1 PARP16 PARP2 PARPBP PAWR PAXIP1 PBDC1 PBK PBRM1 PBX4 PCBD2 PCBP4 PCDHA8 PCED1B PCGF6 PCLAF PCMTD2 PCNA PCNX2 PCYT2 PDCD10 PDCD2 PDCD5 PDCL3 PDGFC PDHA1 PDHX PDIA4 PDIA5 PDIA6 PDIK1L PDK1 PDS5B PDSS1 PDSS2 PEBP1 PEMT PER2 PERP PEX1 PEX10 PEX3 PEX7 PFAS PFDN6 PFKM PGA5 PGM2 PHAX PHB2 PHF10 PHGDH PHKB PHLPP2 PHTF2 PIAS2 PID1 PIDD1 PIERCE1 PIF1 PIGA PIGF PIGK PIGN PIGW PIMREG PIP4K2B PIP5K1B PIR PITPNC1 PJA1 PKD1 PKD2 PLAAT2 PLAC1 PLAC9 PLAG1 PLCH2 PLCXD1 PLEKHB1 PLEKHF1 PLEKHG2 PLK1 PLK4 PLPP1 PLPP5 PLS1 PM20D2 PMEPA1 PMM2 PMP22 PMPCB PMS1 PMS2 PNO1 PNOC PNPLA4 POC1A POGLUT1 POGLUT3 POLA2 POLD1 POLD2 POLE POLE2 POLE3 POLG2 POLR1B POLR1C POLR1E POLR1F POLR1G POLR2B POLR2D POLR2H POLR2I POLR2K POLR2L POLR3E POLR3H POLR3K POLRMT POMT1 POMZP3 POP1 POP5 PORCN POU2AF1 PPA2 PPAT PPIAL4A PPIB PPIE PPIH PPIL1 PPIL3 PPIP5K1 PPOX PPP1CB PPP1CC PPP1R16B PPP1R2 PPP1R8 PPP2R1B PPP2R2B PPP2R3B PPP2R5D PPP3CA PPP3CC PRADC1 PRAMEF12 PRC1 PRDM10 PRDM15 PRDX4 PREB PRELID2 PRICKLE1 PRICKLE4 PRIM1 PRKACB PRKCI PRKDC PRMT1 PRMT3 PRMT9 PRPF18 PRPF19 PRPF31 PRPF38A PRPS1 PRPS2 PRR4 PRRC1 PRSS23 PRSS33 PRX PRXL2B PSIP1 PSMA1 PSMA2 PSMA3 PSMA6 PSMB5 PSMB7 PSMC3 PSMC6 PSMD14 PSME4 PSMG1 PSMG3 PTCD2 PTGDR PTGES2 PTGES3L-AARSD1 PTPN11 PTPN2 PTPN22 PTPRCAP PTRHD1 PTS PTTG1 PTTG2 PUM3 PUS1 PUS7L PUSL1 PVRIG PWP1 PXMP2 PXYLP1 PYCR1 PYCR3 PYM1 QRSL1 QSOX2 QTRT1 R3HDM1 RAB22A RAB30 RAB36 RAB38 RABL3 RABL6 RACGAP1 RACK1 RAD51 RAD51AP1 RAD51C RALGAPA1 RALGPS2 RANBP1 RANBP2 RANBP9 RANGRF RAP1GDS1 RAP2A RARRES2 RARS1 RASGRP1 RBBP4 RBBP7 RBBP8 RBFA RBKS RBM12 RBM15 RBM26 RBM28 RBM3 RBM41 RBMX RCC1 RCC1L RCCD1 RCN1 RCN2 RCOR3 RDH13 RDX RECQL RECQL4 RERG REV1 REXO1 REXO2 RFC3 RFC4 RFC5 RFWD3 RFX7 RGS16 RHBDD3 RHOBTB3 RHOU RIC8B RIDA RIMS3 RIOK1 RIOX2 RLN2 RMDN1 RMND1 RNASEH1 RNASEH2A RNASEH2B RNF125 RNF126 RNF8 RNGTT ROMO1 ROR2 RORA RPA1 RPA2 RPA3 RPAP1 RPAP2 RPF1 RPF2 RPL10A RPL11 RPL13 RPL13A RPL14 RPL15 RPL17 RPL18 RPL22 RPL23 RPL23A RPL26 RPL26L1 RPL27 RPL29 RPL3 RPL31 RPL34 RPL35 RPL36 RPL36A RPL36AL RPL37 RPL39L RPL4 RPL5 RPL6 RPL7 RPL7A RPL8 RPL9 RPLP0 RPN1 RPN2 RPP14 RPP40 RPS11 RPS13 RPS15 RPS16 RPS17 RPS18 RPS19 RPS19BP1 RPS20 RPS21 RPS23 RPS24 RPS26 RPS27 RPS27A RPS27L RPS29 RPS3 RPS3A RPS5 RPS6 RPS6KB2 RPS6KL1 RPS7 RPS8 RPSA RPTOR RPUSD2 RPUSD4 RRAS2 RRM1 RRN3 RRP1 RRP15 RRP9 RRS1 RSL24D1 RTEL1 RTF1 RTRAF RTTN RUVBL1 RWDD1 RWDD2A RWDD4 S100A13 S100A5 S100PBP S1PR1 SAAL1 SAC3D1 SACK1D SAE1 SAMD1 SAMD7 SAMM50 SAPCD2 SAR1B SARNP SARS2 SASS6 SBDS SCAMP5 SCD SCG5 SCLY SDAD1 SDC1 SDF2L1 SDHAF3 SEC11C SEC13 SEC22C SEC23A SEC23IP SEC61B SEC61G SEC63 SEL1L3 SELENOM SELENOS SENP5 SEPHS1 SEPTIN1 SEPTIN10 SERINC3 SERINC5 SET SETBP1 SETD6 SETDB2 SETMAR SFI1 SFMBT1 SFPQ SFXN1 SFXN2 SFXN5 SGCB SGO1 SH2D1A SH2D3A SH3BGR SH3RF2 SHLD2 SHMT2 SHPK SHQ1 SHROOM1 SIRPG SIRT3 SIRT4 SIRT5 SIT1 SIVA1 SKA1 SKA3 SKAP1 SKIC8 SKP2 SLAIN1 SLAMF1 SLBP SLC11A2 SLC12A2 SLC12A4 SLC15A2 SLC17A9 SLC1A4 SLC23A1 SLC25A10 SLC25A12 SLC25A15 SLC25A17 SLC25A3 SLC25A33 SLC25A35 SLC25A4 SLC25A46 SLC25A5 SLC25A6 SLC26A2 SLC27A2 SLC2A4RG SLC2A5 SLC30A5 SLC33A1 SLC34A1 SLC35B1 SLC35B4 SLC35D4 SLC35F1 SLC35F2 SLC35G1 SLC37A3 SLC38A1 SLC38A12 SLC38A9 SLC39A10 SLC39A4 SLC39A6 SLC39A8 SLC44A1 SLC4A4 SLC4A7 SLC5A3 SLC7A5 SLC7A6 SLC9A6 SLC9B2 SLCO4A1 SLCO5A1 SLIRP SLX9 SMARCAD1 SMARCB1 SMC1A SMC2 SMC3 SMC4 SMC6 SMG6 SMIM19 SMN1 SMYD3 SNAP47 SNAPC5 SNCAIP SND1 SNF8 SNRNP25 SNRNP40 SNRNP48 SNRPA1 SNRPD2 SNRPD3 SNRPE SNRPF SNRPG SNRPN SNU13 SNURF SNX5 SOX4 SPAG4 SPAG5 SPATC1L SPATS2 SPC24 SPCS1 SPCS2 SPCS3 SPDL1 SPG7 SPICE1 SPINDOC SPINK2 SPNS3 SPOUT1 SPRED1 SPRING1 SPSB1 SPTAN1 SPTBN1 SPTBN4 SPTLC1 SPTY2D1 SQLE SRM SRP19 SRP72 SRP9 SRPK2 SRPRB SRSF1 SRSF10 SRSF2 SRSF3 SRSF6 SS18 SSNA1 SSR4 SSRP1 ST6GALNAC3 ST6GALNAC6 ST7L STAG3 STAMBPL1 STAP2 STARD5 STK39 STMN1 STOML2 STOX1 STPG1 STRAP STRBP STT3A STT3B STX18 STXBP5 SUB1 SUCLA2 SUCLG2 SUN1 SUPT16H SUPT3H SUPV3L1 SUV39H1 SYNCRIP SYNE2 SYVN1 TADA2A TAF4 TAF4B TAF5 TAF5L TAF6L TAF9 TAF9B TAMM41 TAP2 TARBP2 TARS1 TARS3 TAS2R7 TBC1D19 TBC1D23 TBC1D7 TBC1D9 TBCCD1 TBP TC2N TCEA1 TCEA2 TCEAL1 TCERG1 TCF3 TCTN3 TDG TDP1 TECR TEDC2 TEF TENT5C TESPA1 TEX10 TEX2 TEX30 TEX9 TFAM TFB2M TFDP1 TFR2 TFRC TGFBR3 THAP7 THOC1 THOC6 THOP1 THUMPD2 TICRR TIGD1 TIMCC TIMELESS TIMM21 TIMM23 TIMM44 TIMM8B TIMM9 TIPIN TK1 TLCD3A TLK1 TM7SF2 TMC8 TMED10 TMED2 TMEM106C TMEM11 TMEM116 TMEM117 TMEM121 TMEM126A TMEM134 TMEM143 TMEM14A TMEM14B TMEM156 TMEM171 TMEM187 TMEM200A TMEM204 TMEM208 TMEM209 TMEM237 TMEM243 TMEM245 TMEM25 TMEM256 TMEM258 TMEM263 TMEM41A TMEM50B TMEM8B TMEM97 TMPO TMSB15B TMX3 TNFRSF13B TNFRSF17 TNFRSF25 TNPO1 TOE1 TOMM20 TOMM22 TOMM40 TOMM7 TOP2A TOP2B TOP6BL TOX TOX2 TP53INP1 TP53RK TPK1 TPRKB TPX2 TRABD TRABD2A TRAF1 TRAF3 TRAF4 TRAF5 TRAIP TRAM1 TRAP1 TRAPPC13 TRAPPC2L TRAPPC6A TRAT1 TREX1 TRIM24 TRIM32 TRIM35 TRIM37 TRIM65 TRIP13 TRIT1 TRMT10C TRMT13 TRMT2A TRNT1 TRO TROAP TRPM6 TRPM7 TRUB2 TSC1 TSEN2 TSFM TSHZ2 TSLIG3A TSPAN3 TSPYL4 TSR1 TTC16 TTC27 TTC3 TTC33 TTC4 TTK TTLL1 TUBA3C TUBB3 TUBE1 TUBG1 TUBGCP5 TUBGCP6 TUFM TULP4 TWIST1 TXK TXNDC11 TXNDC12 TXNDC5 TYMS TYW3 U2AF2 U2SURP UAP1 UBA2 UBA5 UBE2D2 UBE2G1 UBE2G2 UBE2J1 UBE2T UBE2V2 UBE3A UBL4A UBR1 UBR5 UBR7 UBXN7 UBXN8 UCHL1 UCHL5 UCK2 UFD1 UFSP2 UGDH UGGT1 UHRF1 UMPS UNG UPB1 UPF3A UPK1B UPP1 UQCC1 UQCC2 UQCRH UQCRQ UROS USE1 USO1 USP1 USP13 USP16 USP28 UTP11 UTP14A UTP18 UTP23 UTP25 UTP4 UXT VAMP1 VAPA VARS1 VBP1 VCP VDAC1 VEGFB VENTX VKORC1L1 VMA21 VPREB3 VPS13A VPS35L VPS36 VPS51 VPS54 VRK1 WARS2 WASHC3 WDCP WDHD1 WDR12 WDR18 WDR25 WDR36 WDR4 WDR46 WDR54 WDR62 WDR7 WDR74 WDR75 WDR76 WDR86 WDR90 WEE1 WFS1 WNT10B WNT5B WNT6 WRAP53 WRN XBP1 XCL1 XCL2 XPA XPO4 XPOT XRCC3 XRCC4 YARS1 YEATS4 YIF1A YWHAQ ZBED4 ZBTB25 ZBTB32 ZC2HC1B ZC3H15 ZC3H8 ZCCHC10 ZCCHC17 ZCCHC4 ZCCHC7 ZCCHC8 ZDHHC13 ZFAND1 ZFP64 ZFTRAF1 ZMYND19 ZNF132 ZNF165 ZNF184 ZNF195 ZNF215 ZNF219 ZNF227 ZNF26 ZNF268 ZNF3 ZNF300 ZNF302 ZNF335 ZNF443 ZNF45 ZNF451 ZNF461 ZNF473 ZNF512B ZNF519 ZNF529 ZNF530 ZNF544 ZNF548 ZNF565 ZNF593 ZNF609 ZNF644 ZNF664 ZNF7 ZNF75A ZNF800 ZNF805 ZNF831 ZNF839 ZNHIT2 ZRANB2 ZSCAN5A ZW10 ZWILCH ZWINT ZZZ3
Column: Table_1.xlsx-S3-DEGs-Supplementary_Table_S3_Differentially_expressed_genes_DEGs_and_log_of_fold_change_logFC

Genes (807): A3GALT2 ABCA1 ABCD1 ABTB2 ACACB ACSL1 ACSL5 ACSM5 ACTA2 ACTL8 ADAM28 ADAP2 ADCY4 ADGRE5 ADGRG3 ADGRG4 ADIPOR1 ADM ADPRH ADPRHL1 AGTR1 AHSP AIM2 AKAP13 AKIRIN2 ALAS2 ALPK1 ALPL AMBRA1 AMELY ANGPT2 ANKFY1 ANKRD22 ANKRD35 ANXA3 AP1M2 AP5B1 APOL1 APOL2 AQP10 AQP9 ARAP1 ARHGEF11 ARK2N ARL11 ARMC9 ARNT2 ARPC2 ARSD ASAH1 ASPRV1 ATF7 ATOH7 ATOH8 ATP12A ATP2B2 AVIL AXL B3GNT5 B4GALT5 BAG1 BATF2 BATF3 BAX BBOF1 BCL2L1 BCR BEST1 BID BLTP1 BLVRB BMP2K BMPR2 BNIP3L BPGM BRI3 BST1 BST2 BTNL8 C11orf96 C17orf67 C2 C22orf23 C3AR1 C5 C5AR2 CA1 CA12 CA2 CALCR CARD16 CASP4 CASP5 CASP8 CATIP CAVIN2 CBFA2T3 CBLN4 CCDC71L CCL1 CCL2 CCL8 CCM2L CCNA1 CCNT2 CCR1 CCRL2 CD177 CD274 CD276 CD300A CD300C CD300LF CD68 CD69 CDC14B CDC42EP2 CDH12 CDH23 CDKL1 CDKN1A CDKN1C CDKN2D CEACAM1 CEACAM3 CEACAM4 CEBPB CEBPD CETP CFB CFLAR CH25H CHI3L1 CHST1 CHST7 CHSY3 CIBAR1 CLDN5 CLEC18C CLEC1A CLEC1B CLEC4G CLEC5A CLU CMBL CMKLR1 CMTM5 CNGA2 CNTN2 COL4A6 COXFA4L3 CPEB3 CPLANE1 CRACR2A CREB5 CSF3R CSRNP1 CTDSP1 CTSL CUEDC1 CXCL10 CXCL16 CXCL5 CXCR1 CXCR2 CYP2C18 CYP2F1 CYSTM1 CYTH4 DAAM2 DAPP1 DCAF12 DCST1 DDX60 DEFB1 DENND2B DENND5A DHRSX DHX58 DISC1 DLC1 DMTN DOK3 DRC1 DSP DTX3L DUSP1 DUSP19 DUSP6 DYNLT1 DYSF EIF4EBP3 ELAVL3 ELF1 ELF2 ELOVL3 EPB41L4B EPB42 EPHB1 EPSTI1 EQTN ERAS ESAM ETV6 ETV7 EXOC3L1 EXT1 EYA1 F2RL1 FAM110D FAM181B FAP FAR2 FBXO7 FCER1G FCGR1A FCGR2A FCGR2B FCGR2C FCGR3A FCGR3B FFAR2 FFAR3 FGF14 FGF18 FGFBP3 FGL2 FGR FKBP10 FKBP15 FKBP8 FLCN FMNL2 FOS FOSL2 FOXA2 FOXC1 FPR1 FPR2 FRAT1 FRMD3 FUT4 FXYD6 FZD2 G0S2 GAB2 GABRB1 GADD45B GARIN1A GAS1 GAS2L1 GATA1 GATA2 GBP1 GBP3 GBP4 GCA GCH1 GCNT2 GCNT3 GHRL GIMAP8 GK GKN2 GLI2 GLI3 GLRX GLS2 GLT1D1 GLUL GLYATL3 GMPR GNAQ GORASP1 GP9 GPBAR1 GPD2 GPR141 GPR146 GPR84 GRIN3A GRINA GRN GSK3A GSTA5 GTPBP1 GTPBP2 GUCY1A1 GYPB GYPC GYPE H2AC18 H2AC20 H2BC21 H3-3A H4C8 HABP2 HBD HBG1 HBG2 HBQ1 HCAR2 HCAR3 HELZ2 HEMGN HERC5 HES4 HESX1 HINT3 HIRA HK3 HLX HMOX1 HR HSPA1A HSPA1B HSPA6 HSPB1 HSPB9 IDO1 IER5 IFI16 IFI30 IFI35 IFI44 IFI44L IFI6 IFIH1 IFIT1 IFIT2 IFIT3 IFIT5 IFITM1 IFITM2 IFITM3 IFNA2 IFT56 IGF2BP2 IGFBP1 IGSF3 IGSF6 IL18BP IL1B IL1RAP IL1RN IL27 IL36B IL4I1 IL6R INTS7 IRAG1 IRF2 IRF5 ISG15 ISLR2 ITGA2B ITGB3 ITGB5 ITIH4 ITPK1 ITPRIP JPH3 JUP KBTBD4 KCND1 KCNE3 KCNIP4 KCNJ15 KCNJ2 KCNN2 KCNQ1 KDM4D KDM6B KIAA0319 KIAA0319L KIR3DL2 KLF1 KLHDC8B KRT1 KRT16 KRTAP19-6 LAMP2 LAMP3 LATS2 LDLRAP1 LENG8 LGALS3BP LGALS9 LHFPL2 LILRA1 LILRA2 LILRA5 LILRB2 LILRB3 LIMK2 LIN28A LIPF LIPJ LITAF LMO2 LPCAT2 LPIN2 LRCH1 LRFN1 LRG1 LRRC25 LRRC74A LRRTM1 LTB4R LTBP2 LTBR LY6E LYL1 LYN LYSMD2 LYVE1 MAFB MAK MAP2K3 MAP3K4 MAP3K7CL MARCHF1 MARCKS MARVELD3 MATN2 MB MBNL3 MBOAT7 MCOLN1 MCTP1 MDK MEFV MEOX2 MICAL2 MIER2 MIIP MILR1 MIMS2 MNDA MOB3C MOV10 MPP1 MS4A14 MS4A4A MS4A6A MS4A7 MSR1 MSRB1 MT1H MT1M MT2A MTMR11 MTNR1A MX1 MX2 MXD1 MXI1 MYBPH MYL4 MYL9 MYO10 MYO3A MYRIP N4BP1 NADK NAGK NAIP NAPA NATD1 NBEA NCF1 NCF2 NCOA7 NDRG4 NDUFAF5 NECTIN2 NECTIN4 NEURL1 NEXN NFE2 NFIL3 NFIX NIBAN1 NINJ1 NKAIN1 NLGN4X NLRP3 NOD2 NPBWR2 NR1H4 NRBF2 NRGN NRIP3 NSUN3 NT5C3A NTNG2 NTRK3 NUAK2 NUB1 OAS1 OAS2 OAS3 OASL OAZ2 ODAD4 OR51S1 OR52K2 OR7A17 OR7D4 OR9Q1 OSBP2 OSBPL5 OSBPL9 OSCAR OSM OTOF P2RX2 P2RY12 P2RY13 P2RY6 PACSIN2 PADI2 PARP10 PARP11 PARP12 PARP14 PARP9 PBX1 PCDH7 PCDHB4 PCDHGA4 PCDHGA8 PDGFA PDLIM2 PDZK1IP1 PF4 PF4V1 PHACTR2 PHACTR3 PHC2 PHEX PIK3AP1 PILRA PIP4K2A PITX1 PKD2L1 PLA2G4C PLAUR PLEK2 PLEKHO2 PLSCR1 PLVAP PLXDC2 PML PNPT1 POU2F3 PPBP PPM1L PPP1R15A PRDM5 PRMT2IP PROK2 PROKR2 PROS1 PRR14L PRSS55 PSD3 PTGS1 PTPN6 PXDC1 R3HDM4 RAB11FIP1 RAB20 RAB24 RABGAP1L RAC3 RASAL2 RBMS2 RBP4 RBPJL REPS2 RERE RFX2 RFX3 RGL1 RGR RGS12 RHD RHOBTB1 RIGI RIN2 RIPK2 RIPK4 RNF13 RNF144B RNF19B RNF213 RNF24 RPE65 RPL10L RPP30 RRAGD RSAD2 RSPH9 RTP4 RUBCN RUFY4 RUNDC3A RXRG SAA2 SAMD14 SAMD4A SAMD9 SAT1 SATL1 SBNO2 SCGB1C1 SCIMP SCLT1 SCML4 SCN11A SCO2 SDC3 SDCBP SDSL SELENBP1 SELL SENP7 SEPTIN4 SERPINA1 SERPINB4 SERPING1 SESN3 SESTD1 SFRP2 SGCD SHFL SHISA4 SHISA5 SIGLEC1 SIGLEC11 SIGLEC5 SIGLEC7 SIPA1L2 SLA SLC11A1 SLC15A3 SLC16A3 SLC22A1 SLC22A15 SLC22A16 SLC22A4 SLC24A1 SLC25A37 SLC25A39 SLC26A8 SLC27A3 SLC2A3 SLC31A2 SLC36A3 SLC38A8 SLC45A4 SLC4A1 SLC4A3 SLC4A5 SLC6A12 SLC9A8 SLCO1B3 SMCO2 SMIM24 SNCA SNN SNX20 SNX22 SNX33 SOCS1 SOFU1 SORBS2 SORCS3 SORL1 SORT1 SOS2 SOX5 SP110 SPATA13 SPATS2L SPI1 SPIN1 SPTB SRGAP2 ST14 ST3GAL4 ST3GAL6 STAC3 STAT2 STK3 STRADB STX11 STX1B STX2 STX3 SYBU SYP SYT12 SYTL3 SYTL4 TANK TAPBP TASL TBX19 TBXA2R TCF15 TCF7L1 TCF7L2 TCN1 TCN2 TDRD7 TECPR2 TENT5A TET2 TEX28 TFEC TGM1 TGM2 TIMM10 TIMP2 TLR4 TLR5 TLR6 TMBIM1 TMC4 TMEM123 TMEM140 TMEM252 TMEM268 TMOD1 TNFAIP2 TNFAIP3 TNFAIP6 TNFRSF10C TNFRSF1A TNFSF10 TNFSF13B TNP2 TNRC6A TNS1 TOR1B TPM3 TPPP3 TRAFD1 TRANK1 TREM1 TREML2 TRIM10 TRIM14 TRIM21 TRIM22 TRIM25 TRIM38 TRIM5 TRIM56 TRIM6 TRPS1 TSC22D1 TSC22D3 TSGA10 TSLP TSPAN5 TSPEAR TTC21A TUBB1 TUBB2A TUFT1 TXNIP TYROBP UBE2L6 UBQLNL UBXN6 UNC5C UNC93B1 USP18 USP25 VMO1 VWCE WASF2 WBP2 WDFY3 WNK2 XAF1 XAGE3 YBX3 YPEL4 ZBP1 ZC3HAV1 ZDHHC18 ZFP2 ZG16B ZNF200 ZNF221 ZNF366 ZNF438 ZNF496 ZNF618 ZNF670 ZNF684 ZNFX1 ZSWIM1
Column: Table_1.xlsx-S3-DEGs-Unnamed_2

Genes (1064): A3GALT2 ABCB11 ABLIM1 ACER2 ACKR1 ACOX1 ACP3 ACSM1 ACSM5 ACTL6B ACTL8 ACTRT1 ADAM18 ADAM21 ADAM28 ADAMTS2 ADAMTS9 ADAR ADCY10 ADGRF1 ADGRG3 ADGRL1 ADGRL2 ADHFE1 ADIPOQ ADIPOR1 ADPRH ADPRHL1 ADSS2 AGTR1 AGXT AHDC1 AHSP ALAS2 ALDH1L1 ALDH7A1 ALDOC ALOX15B ALPL AMPH ANGPT2 ANGPT4 ANKH ANKRD29 ANKRD35 ANPEP ANXA9 AP2A1 APBA2 APLNR APOA5 APOBEC2 AQP10 ARAP1 ARAP3 ARHGAP24 ARHGAP32 ARHGEF11 ARHGEF12 ARK2C ARNT2 ARPC2 ARSD ARSI ARSJ ARVCF ASB13 ASB6 ASB9 ASCC2 ASIC2 ASIC3 ASPG ASPHD1 ASS1 ASTN2 ATF7 ATOH7 ATOH8 ATOSB ATP12A ATP1A2 ATP1B1 ATP1B4 ATP2B2 ATP8B2 AZGP1 B3GAT1 B4GALNT3 BAG1 BAIAP2 BARHL1 BARX2 BAX BBOF1 BCAM BCL2L1 BCL6 BCR BDKRB2 BEGAIN BLCAP BLVRB BMP15 BMP2K BNIP3L BRD4 BRICD5 BSG BTG4 BTN2A2 BTNL8 C11orf96 C1S C20orf203 C22orf23 C3orf22 C5AR2 C7orf57 C9orf78 CA1 CA11 CA14 CA4 CA9 CACNA2D3 CACNG1 CACNG5 CACNG6 CACNG7 CAD CADPS CALCR CAMK1D CAMK1G CAMK2A CAMTA1 CAPS CARNS1 CASP2 CATSPERE CAV2 CBFA2T3 CBLN4 CBX3 CCDC172 CCDC63 CCKAR CCL22 CCL7 CCNE1 CCNJ CCNJL CCNT2 CCR3 CCR4 CD151 CD163L1 CD1A CD1C CD276 CDC14B CDC34 CDC42EP2 CDH12 CDH19 CDHR2 CDK16 CDK5R1 CDKN1C CDKN2C CDS1 CELF4 CENPB CETP CFAP45 CFAP53 CFC1 CGB8 CHI3L1 CHMP3 CHPT1 CHRDL1 CHRM5 CHRNB2 CHRNE CHST1 CHSY3 CIBAR1 CLCA4 CLCNKB CLEC18C CLEC7A CLRN3 CMA1 CMBL CMTM2 CMTM3 CMTM4 CNGA2 CNMD CNNM1 CNPPD1 CNTNAP3 COL12A1 COL17A1 COL18A1 COL1A2 COL4A6 COL8A1 COMMD10 CORIN CORO2A COX6A2 CPA1 CPA4 CPM CPNE7 CRACR2A CREB3L3 CREB5 CREG2 CRIP2 CRMP1 CSMD1 CSN1S1 CST2 CST4 CTAG1A CTDSP1 CTSE CTXN1 CXCL5 CYB561D1 CYBRD1 CYLC1 CYLC2 CYP1A2 CYP26A1 CYP27A1 CYP2C18 CYP2E1 CYP2F1 CYP4F11 CYP4Z1 DACT3 DBNDD1 DBX1 DCAF12 DCAF6 DCBLD2 DCLK1 DDO DEFB125 DENND2B DENND2C DGAT1 DGAT2 DGKD DHFR2 DHRS7C DHRSX DIPK2B DIRAS2 DIXDC1 DLC1 DLGAP4 DMTN DNAJC18 DOC2A DOCK3 DOK3 DPEP3 DPH6 DPM2 DPT DRC5 DRC7 DSC2 DSG2 DSG3 DSP DUX5 DYNC2LI1 DYRK1B DYRK2 DZIP1 EFS EHF EIF4EBP3 ELAPOR1 ELAVL2 ELL ELOA ELOA2 ELP5 EMID1 EMILIN3 EML5 ENTPD2 EPB41 EPB41L4B EPB42 EPHA3 EPHA5 EPN2 EPPIN EPS15L1 EPYC EQTN ERAS ERCC6 ESPN ETFRF1 ETS1 EVC2 EVPL EXOSC1 EZHIP F2RL1 FABP1 FAM110B FAM110D FAM178B FAM181B FAM222B FAM24B FAM78A FAM9B FAT3 FBXO2 FBXO25 FBXO7 FBXO9 FCER1A FCGR2C FCN2 FCRL2 FECH FGF1 FGF18 FGFBP1 FGFBP3 FIBCD1 FKBP10 FKBP1B FKBP8 FLCN FMO1 FNDC11 FOXA2 FOXI1 FOXO3 FOXO4 FUT5 FXYD2 FXYD7 G6PC1 GAB2 GABARAPL1 GABRB1 GABRB2 GALR3 GAMT GAP43 GARIN1A GAS1 GATA1 GCNT3 GDNF GEMIN7 GFRA4 GHRH GJD3 GKN2 GLI2 GLI3 GLIS3 GLRX5 GLS2 GLYATL3 GMPR GNA12 GNAQ GNG12 GNG3 GNMT GNRH1 GPC4 GPC6 GPR146 GPR32 GPR4 GPR6 GRB14 GRHL1 GRINA GRPR GSK3A GSPT1 GSTA5 GTF2IRD2 GTPBP1 GUK1 GYPB GYPC GYPE HABP2 HAGH HAND1 HAO1 HBD HBG1 HBG2 HBQ1 HBZ HCRTR1 HEMGN HGD HIRA HM13 HNF4G HOXA10 HOXA7 HOXA9 HPS1 HR HRC HS3ST2 HS6ST2 HSD11B1 HYAL2 HYAL4 ICAM3 IDI2 IFNA1 IFNA2 IFNK IFNL1 IGF1R IGF2BP2 IGFBP1 IGSF11 IGSF3 IL13RA1 IL17A IL18BP IL1R2 IL1RAP IL26 IL36B IL37 IL6R INO80D INS INTS7 IRX5 ISLR ITIH3 ITIH4 ITLN1 ITPKA ITPKB JAG1 KANK2 KAT2B KAZN KBTBD13 KBTBD4 KCNG4 KCNH2 KCNH3 KCNIP3 KCNIP4 KCNK18 KCNN2 KCNQ1 KCNS1 KCTD13 KDM4B KDM4D KDM6B KEL KIAA0319 KIAA0753 KIAA1217 KIF25 KIR3DL2 KISS1R KLC3 KLF1 KLHDC7A KLHL26 KLHL40 KLK11 KRT1 KRT14 KRT16 KRT18 KRT23 KRT7 KRT71 KRT72 KRT75 KRT79 KRT83 KRTAP12-4 KRTAP19-6 KRTAP6-3 LAMB2 LCE1C LCE1E LCE5A LDHAL6A LDLRAP1 LENG8 LGALS12 LGALS14 LGALS16 LGI2 LGR6 LILRA1 LIN28A LIPF LIPJ LMX1A LPCAT2 LRCH1 LRFN5 LRRC10 LRRC36 LRRC40 LRRC49 LRRN2 LRRN4CL LRRTM1 LRRTM4 LTBP2 LUZP4 LY6D LY6K LYL1 LYPD2 LYPLA2 LYVE1 MAFK MAGI2 MAK MAMLD1 MAP1S MAP2K3 MAP3K19 MAP3K20 MAP3K4 MAPRE3 MARCHF1 MARVELD3 MAS1 MATN2 MAX MB MBNL3 MBOAT2 MCAM MCOLN1 ME3 MED14 MED22 MEGF6 MEOX2 MEP1A MESP2 METTL16 MFAP2 MFAP3 MICAL2 MIER2 MIMS2 MIOX MKRN1 MLPH MME MMP11 MMRN2 MPL MPP1 MPZ MPZL1 MPZL2 MRC2 MS4A14 MS4A8 MSANTD3 MSH5 MSMB MSX1 MSX2 MTMR11 MTNR1A MXI1 MXRA5 MYBPH MYF6 MYH13 MYH14 MYL4 MYRFL MYRIP N4BP3 NAT16 NATD1 NBEA NDRG4 NDUFAF5 NECAB2 NECTIN4 NEDD4 NEFL NELL2 NEU2 NEURL1 NEUROG1 NEUROG3 NF2 NFIX NGB NHSL2 NIBAN1 NINJ2 NKX2-5 NKX3-2 NLGN4X NLRP1 NLRP12 NLRX1 NME4 NME9 NOL6 NOVA2 NPBWR2 NPFFR1 NPY5R NR1I2 NRIP3 NRXN2 NSUN3 NTN3 NTRK3 NUAK2 NUDT15 NUMBL NXN NXPE1 NYX OAZ2 OBSCN ODAD1 ODAD4 OLFM1 OLFML1 OPN1LW OR10AD1 OR10G9 OR13C5 OR1J1 OR2AG2 OR2S2 OR2T33 OR2T8 OR2W3 OR51E1 OR51L1 OR51S1 OR51V1 OR5B21 OR5D18 OR5L1 OR5T2 OR6N1 OR6Q1 OR7A17 OR7D2 OR7D4 OR8D1 OR9Q1 OR9Q2 OSBP2 OSBPL1A OSBPL5 OSBPL6 P2RX2 P2RX6 PADI2 PARVA PASK PAX3 PBX1 PC PCDH7 PCDH8 PCDHA2 PCDHAC2 PCDHGA4 PCGF3 PCSK1N PDE12 PDGFB PDLIM2 PDZK1 PDZK1IP1 PDZRN3 PEDS1-UBE2V1 PEG10 PER1 PGBDF PGF PHACTR3 PHEX PHLDB2 PHOSPHO1 PHOX2A PI3 PID1 PIK3R2 PINK1 PIP4K2A PITHD1 PKIG PKLR PLEC PLEK2 PLEKHG5 PLEKHG7 PLTP PLVAP PLXNB3 PNPLA7 POLL POU2F3 PPARD PPARG PPIL2 PPM1A PPM1G PPM1L PPP1R12B PPP1R1B PPP2R2B PRAC1 PRDM12 PRODH PROKR2 PROP1 PROS1 PRPH PRR14L PRR35 PRR5 PSD PSD3 PTGFRN PTGS1 PTH2 PTPN13 PTPN6 PTPRE PTPRM PTPRS QDPR QRFPR R3HDM4 RAB11FIP5 RAB3IL1 RAB41 RAB6C RAC3 RALGAPA2 RAMP3 RAP1GAP RAPSN RASAL2 RBMX2 RBP4 RBPJL RCAN3 RCN3 RCOR2 RCVRN RDH16 REDIC1 REN RFX2 RFX3 RFX6 RGL3 RGR RGS12 RGS3 RGS5 RILP RIMS4 RIPK4 RIPPLY2 RNF10 RNF141 RNF182 RNF7 RNPS1 ROBO4 RPE65 RPGRIP1 RPL10 RPL10L RPL8 RPS6KA5 RRM2 RTN1 RTP5 RUNDC3A RXFP4 RXRG S100A16 S1PR2 SAA1 SACK1A SACK1F SACS SATL1 SCAF1 SCGB1C1 SCN3B SCNN1B SELENBP1 SEMA4F SENP7 SERPINB4 SERPIND1 SERPINE2 SERPINI1 SESN3 SF3A2 SFRP2 SFTPD SGCD SHH SHISA4 SHROOM2 SIGLEC10 SIGLEC6 SIM2 SIRPB1 SIRPB2 SLC11A1 SLC13A4 SLC16A13 SLC1A2 SLC22A7 SLC24A2 SLC25A18 SLC25A24 SLC25A37 SLC25A39 SLC25A42 SLC26A8 SLC27A1 SLC28A1 SLC30A3 SLC36A3 SLC38A8 SLC45A4 SLC46A2 SLC48A1 SLC4A1 SLC4A3 SLC4A5 SLC52A3 SLC6A15 SLC6A16 SLC6A8 SLC7A4 SLC7A8 SLCO1B1 SLCO1B3 SLMAP SLPI SMARCA2 SMCO2 SMIM24 SNCA SNCG SNED1 SNX22 SON SORBS2 SORCS3 SORL1 SORT1 SOS1 SOX12 SOX17 SOX2 SOX8 SP8 SPAM1 SPATA13 SPATA17 SPATA2L SPATA31H1 SPATA46 SPC25 SPECC1L SPINK1 SPRR2A SPTB SSBP2 SSBP3 SSTR2 SSTR3 ST6GALNAC2 STAC2 STARD13 STARD6 STEAP2 STK32A STRADB STX2 SULF2 SUN5 SUSD4 SYBU SYNE1 SYNGR1 SYP SYT12 TACR2 TAOK2 TAS2R8 TBATA TBCEL TBX15 TBX19 TCF21 TCP10L TCP11L1 TCTA TENT5B TESC TEX28 TFF3 TGIF1 TGM2 TGM3 TGM6 THBD THRB TLDC2 TMCC2 TMEM119 TMEM229B TMEM266 TMEM45B TMEM63C TMEM86B TMOD1 TMOD4 TMPRSS9 TNFAIP1 TNFRSF10C TNFSF14 TNFSF18 TNNC1 TNP2 TNS1 TNS4 TNXB TP53I11 TPGS2 TPM2 TPM3 TPPP3 TPSAB1 TRABD2B TRAF3IP2 TRAF5 TRAPPC2 TREM1 TREM2 TRIM10 TRIM15 TRIM3 TRIM48 TRIM52 TRIM9 TRPA1 TRPC4AP TRPS1 TSC22D3 TSGA10 TSNARE1 TSPAN5 TSPEAR TTN TUBB2A TUBB6 TVP23C TXNDC15 UBB UBE2J2 UBL4B UBQLNL UBR3 UBXN10 UBXN6 UCMA UGT1A4 UGT2A1 UGT2B10 UNC5C UPP1 USH2A UTF1 VASH1 VASN VCAM1 VCF1 VENTX VMO1 VSIG2 VSTM2B VTCN1 VWCE WAPL WASF2 WASHC1 WDR24 WDR26 WDR27 WFDC10A WNK1 WNK2 WNK4 WNT16 WNT7A XAGE3 YBX3 YPEL3 YPEL4 ZDHHC18 ZFP2 ZFYVE1 ZMYND10 ZNF212 ZNF302 ZNF385D ZNF446 ZNF511 ZNF654 ZNF670 ZNF792 ZNF843 ZSCAN10 ZSCAN25 ZSCAN31 ZSWIM1
Column: Table_1.xlsx-S3-DEGs-Unnamed_4

Paper: PMC10912564 (part 1 of 10)
